Source: Rummagene, which extracts columns of genes from supplementary tables. Genes are given as human symbols even where the study used another organism, and not in the table's order.

Genes (6): GRIN1 GRIN2A GRIN2B LRRTM1 POU5F1 SYT6
Column: 41380_2021_1216_MOESM1_ESM.docx-2-Gene_name
Caption: Total mRNA was extracted and cDNA was synthesized as previously described [**3**]  Supplemental Information

Paper: PMC8873012
